Paper: PMC11486669
Gene lists read by software from the paper's tables and supplementary files (Rummagene). Names were converted to human gene symbols, whatever the organism studied; row order is not kept.

Column: fimmu-15-1459818.nxml-Table_4-CAR
Genes (5): CLEC12A KLRK1 IL3RA CD33 CD70
